Source: Rummagene, which extracts columns of genes from supplementary tables. Genes are given as human symbols even where the study used another organism, and not in the table's order.

Genes (27): ASH1L BCDIN3D DNMT1 DOT1L KMT2A KMT2C KMT5A KMT5B KMT5C NSD1 NSD2 NSD3 PRDM9 PRMT1 PRMT3 PRMT5 PRMT6 PRMT7 PRMT8 PRMT9 SETD2 SETD7 SETDB1 SMYD2 SMYD3 SUV39H1 SUV39H2
Column: elife-47110-supp1.xlsx-Table_A-Table_A_IC50_of_SAH_SNF_1_2a_2b_5a_and_5b
Caption: its general high affinity to Type I PRMTs (Figure 1a,b, Figure 1—figure supplement 1, **Supplementary file 1**)  Tables A–L.(A) IC50 values of SAH, SNF, 1, 2a, 2b, 5a and 5b against CARM1. (B–D) Structural analysis of CARM1 in complex with 1, SNF and SAH. (E–L) Analysis of single-cell RNA-seq data

Genes (300): ABCC3 ABCE1 ACTN1 ACTN4 ADI1 ADIRF ANKRD1 ANP32B ANP32E ANXA2 AP1M2 AP2S1 ARHGAP29 ARHGDIA ARL6IP1 ARPC2 ATP5MC1 AURKAIP1 AXL BAG1 BANF1 BIRC5 BOLA3 BTG1 C1QBP CACYBP CALM1 CALM2 CAVIN1 CAVIN3 CCDC85B CCN1 CCN2 CCND1 CCT5 CCT6A CDC42EP3 CDKN3 CENPF CENPM CENPN CENPW CFL1 CHCHD2 CKS1B CLIC3 CLTB CMSS1 COA4 COTL1 COX8A CPD CPE CSE1L CSF1 CTNNAL1 CTSA CTSD CYC1 CYCS CYP1B1 DAZAP1 DCUN1D5 DDIT4 DDX21 DEK DKK1 DNAJB6 DNMT1 DRAP1 DTYMK DUT DYNC2I2 EBNA1BP2 EDIL3 EEF1A1 EEF1E1 EI24 EIF1AX EIF2S2 EIF3E EIF4EBP1 EIF4G1 EIF4G2 EIF5A EIF6 ENY2 ERH F3 FDPS FN1 FOSL1 FST FTH1 FTL G0S2 GADD45GIP1 GLRX5 GNL3 GPATCH4 GTF2A2 H2AZ1 H2AZ2 HBEGF HDGF HMGA1 HMGB1 HMGB3 HMGN1 HMGN2 HNRNPA2B1 HNRNPA3 HNRNPAB HNRNPD HNRNPH3 HNRNPK HNRNPM HNRNPR HPCAL1 HRAS HSP90AA1 HSP90AB1 HSPD1 HSPE1 ID3 IFIT1 IFIT2 IFIT3 IFITM3 IFRD2 IGBP1 IGFBP4 IGFBP6 ISG15 ITGAE ITGB1BP1 JPT1 JUNB KRT18 KRT8 LMNA LMNB2 LRRC59 LSM10 LSM3 LSM4 LSM5 LSM7 LY6E LYAR MACROH2A1 MCFD2 MRPL11 MRPL13 MRPL14 MRPL36 MRPL51 MRPL52 MRPS6 MT1E MT2A MTCH2 MTDH MYEOV NDUFS6 NFKBIA NHP2 NME1 NNMT NOP16 NPM3 NT5E NUCKS1 NUCLEOLIN NUPR1 ODC1 OGFRL1 PA2G4 PAWR PCLAF PDAP1 PDCD5 PFDN2 PFN1 PGAM1 PHB1 PHF19 PHLDA2 PLAAT3 PLAAT4 PNRC1 POLD2 POLR2F POMP PPM1G PPME1 PPP1R14B PRDX1 PRELID1 PSAP PSMA3 PSMA4 PSMA5 PSMA7 PSMB1 PSMB2 PSMB3 PSMB6 PSMB7 PSMC5 PSMD11 PSMD2 PSMD8 PSME2 PTGES3 PTMA PTTG1 RAC1 RAN RANBP1 RARRES2 RHEB RPA3 RPL22L1 RPL39L RPL7L1 RPS19BP1 RPS26 RPS4X RPSA RRBP1 RUVBL2 SAT1 SCD SEPTIN7 SERBP1 SERPINB1 SERPINE1 SET SH3BGRL SIVA1 SKA2 SLC25A5 SLC5A3 SLIRP SMS SNRPA1 SNRPB SNRPC SNRPD1 SNRPE SNRPF SNRPG SOX4 SRM SRSF7 SRSF9 SSBP1 SSRP1 STMN1 STOML2 SUB1 SURF4 TAF9 TARS1 TGM2 TIMCC TIMM13 TIMP1 TIMP3 TK1 TKT TMEM141 TMEM14B TNFRSF12A TNFSF10 TOMM40 TPD52L1 TPM3 TPM4 TROAP TUBA1B TUBA1C TUBB4B TUBB6 TXNIP TYMS UBB UBC UBE2D2 UBE2N UBE2S UCP2 UQCC2 UQCRFS1 WDR1 YBX1 YWHAB YWHAZ ZNF706
Column: elife-47110-supp1.xlsx-Table_I-Table_I_Differential_gene_expression_of_G0_G1-phase_invasion_cells_and_the_cells_treated_with_DMSO_SKI-73_and_SKI-73N

Genes (144): ACSL5 ADGRF5 ADM ANKRD1 AP2M1 APLP2 ARF6 ARHGAP22 ARHGAP29 ASPH ATP2B1 B2M BEX3 BIRC3 C4BPB CALM3 CAVIN2 CCN1 CD44 CD55 CD74 CDA CDCP1 CEMIP CITED2 CLIC1 CLIC3 CST6 CYP1B1 DAAM1 DAD1 DCBLD2 EBNA1BP2 EIF6 FDFT1 FLNA FST FSTL1 FTL G0S2 GAPDH H1-2 HBEGF HEXIM1 HLA-A HLA-B HLA-C HLA-E HMGA1 HMGN2 HPCAL1 HSPA8 ID1 ID2 ID3 IER3 IFI27 IFIT1 IFIT2 INSIG1 ISG15 ITGA2 KRT18 KRT8 LAGE3 LAMP2 LDHA LGALS3 LIMCH1 LRRC61 MCFD2 MCTS1 MMP24OS MORC4 MORF4L2 MRPL52 MT-ND1 MT-ND2 MYEOV NAA10 NAMPT NDRG1 NDUFA1 NEDD8 NHERF2 NNMT NQO1 PCBP1 PEG10 PGAM1 PHLDA2 PHPT1 PLAAT4 PLAC8 PLAT PLP2 PPME1 PSMA5 PSMB9 PSME2 PSMG4 PTS RBM3 RBPJ RGS10 RHOBTB3 RPL10 RPL18A RPL22L1 RPL36AL RPL39 RPS29 RTL8A RTL8C S100A11 S100A16 S100A2 S100A3 SCD SERPINE1 SET SLC1A3 SLC25A5 SLC52A2 SMURF2 SPTAN1 SSR4 SURF1 TGM2 THBS1 TIMM8A TIMP1 TM4SF1 TMEM14B TMEM14C TMEM158 TMSB10 TSC22D1 TXNRD1 UBC UCP2 ZFP36L1 ZNF114 ZNF706
Column: elife-47110-supp1.xlsx-Table_J-Table_J_Differential_gene_expression_of_S-phase_invasion_cells_and_the_cells_treated_with_DMSO_SKI-73_and_SKI-73N

Genes (100): AKR1C3 ALDOA ANKRD28 ANXA2 AREG ARHGAP11B ARHGAP29 ARL6IP1 ATAD2 ATP5F1B AURKB BNIP3 CCNB1 CCNB2 CDC20 CDCA4 CDCA5 CDK1 CDKN3 CITED2 CKB CLDN4 CLIC3 DDIT4 DLGAP5 E2F1 EIF4EBP1 ENO1 FAM111A FDFT1 FDPS FEN1 FOSL1 G0S2 GAPDH H1-4 H2AC20 H2AC6 H4C3 HMGA1 HSPA5 HSPB1 ID1 ID2 ID3 IDI1 IER2 IER3 IFIT1 IFIT2 IFIT3 IGFBP6 IGFBP7 INSIG1 ISG15 KLF6 KRT19 KRT7 LAPTM4A LDHA LMNA LSM2 MDH1 MRPL14 MYL12A MYL12B NMU NQO1 NSD2 PCLAF PGK1 PIF1 PKM PLAAT4 PLIN3 PRDX1 PSMA4 PSMB1 PTMS PTTG1 RPS29 RRM2 SAC3D1 SCD SERPINE1 SRM STMN1 TAX1BP1 TCF19 TIMM8A TMEM158 TOP2A TPI1 TUBA1B TUBB4B UBB UBE2C UBE2S UCP2 ZFP36L1
Column: elife-47110-supp1.xlsx-Table_K-Table_K_Differential_gene_expression_of_G2_M-phase_invasion_cells_and_the_cells_treated_with_DMSO_SKI-73_and_SKI-73N

Genes (119): ACTB ADGRF5 ANKRD1 AP2M1 APLP2 AREG ARF6 ARHGAP29 ASPH B2M BEX3 BIRC3 BOD1 C4BPB CAPN2 CAVIN2 CAVIN3 CCDC80 CD44 CD55 CD74 CDH11 CEBPD CEMIP CITED2 CLIC1 CLIC3 CST1 CST6 DCBLD2 DDX21 DYNLL1 EIF6 FOSL1 FST FTL G0S2 GBP3 GSTP1 H1-0 H1-2 HEG1 HEXIM1 HLA-E HMGA1 HMGN2 HNRNPAB HPCAL1 HSPA8 ID1 ID2 ID3 IFI27 IGFBP7 IL32 ISG15 KRT18 KRT8 LAMB3 LIMCH1 MORC4 MORF4L2 MRPL52 MT-ND1 MYEOV NABP1 NAMPT NDRG1 NHERF2 NNMT NQO1 PEG10 PGAM1 PHLDA1 PHLDA2 PITX1 PLAAT4 PLAC8 PLAT PLP2 PMAIP1 PMEPA1 PPME1 PRSS23 PSMB9 PSME2 PSMG4 PTPN1 RGS10 RHOBTB3 RPL10 RPL18A RPL22L1 RPL36AL RPL39 RTL8C S100A11 S100A16 S100A2 S100A3 SAA1 SERPINE1 SLC1A3 SLC25A5 SLC52A2 SSR4 TGM2 THBS1 TIMM8A TM4SF1 TMEM14B TMEM158 TMEM160 TSC22D1 TXNRD1 UCP2 ZFP36L1 ZNF114 ZNF706
Column: elife-47110-supp1.xlsx-Table_L-Table_L_Differential_gene_expression_of_G0_G1-phase_invasion_cells_and_Subpopulation-8_versus_Subpopulation-6_7_9_14

Paper: PMC6917500
